Gene lists read by software from the paper's tables and supplementary files (Rummagene). Names were converted to human gene symbols, whatever the organism studied; row order is not kept.

Genes (5): ADAM23, ADAM12, ADAMTS1, ADAMTS5, ADAMTS20
Column: v1.xml-Table_1-Unigene_Symbol

Paper: PMC2674959
